Paper: PMC12627551
Gene lists read by software from the paper's tables and supplementary files (Rummagene). Names were converted to human gene symbols, whatever the organism studied; row order is not kept.

Column: 41467_2025_65802_MOESM3_ESM.xlsx-Sheet1-Mutation
Genes (5): TET2 EZH2 RUNX1 DNMT3A SF3B1

Column: 41467_2025_65802_MOESM4_ESM.xlsx-Gene_make_up_iBMSC_score-Gene
Genes (160): DUSP6 IL17RE HIF1A ELOVL5 SHISA2 RAPH1 TNFRSF12A SYNCRIP CEMIP PLOD2 EIF4A1 AKIRIN2 ZNF503 GPRC5A ARID5B PANX1 JAG1 NOP16 YES1 PHLDA1 KLHL21 ERRFI1 UBE2D1 LAMA4 ANXA1 INHBA UGCG DUSP5 CD59 HMGA1 ACSL3 CSNK1E RAB7A TAF9 GADD45A TM4SF1 FLNA TMEM100 PSME4 IL33R SLC7A5 MAP2K3 PMP22 SPSB1 PTGER2 TPBG MSN S100A10 IRX3 TLE3 AHNAK RAN BMPER C3orf52 LRRC59 TFPI2 CBLB DNTTIP2 CD44 SIK3 MFSD2A CSGALNACT2 FN1 GFPT2 TNFAIP8 MEDAG RGCC FOSL1 PTGS2 RYBP SPRED2 CTSL SERPINE1 STK17A VEGFA FST SDC2 DDX21 NFIL3 TUBB4B NUP153 SMIM3 EFNB1 VASN NPM1 EFHD2 EMP3 RNF145 TIMP3 WWTR1 PDLIM4 PABPC4 ID2 PLAUR CCL2 MAP3K8 AKAP12 BRI3 CXCL8 HSP90AB1 SERTAD2 ADNP2 PPA1 ZCCHC2 TUBB2A THBS1 CXCL2 KDM6B FOXO1 ANGPTL4 TNC HMOX1 SPHK1 NEDD4L SLC39A14 ANXA2 IL6 AHR ARC CLMP DAB2 ELL2 MLF1 CXCL3 EMP1 SRGAP1 IRF2BP2 MYC COL6A2 LRRFIP1 ELL IGFBP3 ETS1 CD63 INSIG1 PDLIM5 TXN NRIP1 SPRY2 ADGRE5 GJA1 NKX3-1 GLUD1 PLIN2 FOXC2 LRRC8A BZW1 S1PR3 TUBB6 CXCL5 ARPC5L RAB8B MT2A CTNNB1 FEM1C CXXC5 TUBA1C MAT2A RABGEF1 TMED5

Column: 41467_2025_65802_MOESM8_ESM.xlsx-Cor_iBMSC-Unnamed_0
Genes (907): SH2D3C ENO3 NCAPD2 ADGRG3 TMEM263 PARP4 IDH3B LCN6 UPP1 PHLDA2 TDRD7 DSTN PDCD1 CD19 RIPK2 NSFL1C KLF11 RIMOC1 ADO RNASEH1 HK3 MAFB ARL4A SPIB PRKRIP1 NFKBIE HNRNPH3 ZNF256 NFIX JDP2 H2AC18 CREBL2 CNST RC3H2 TPSB2 FXYD6 PAPPA CCDC186 PIP5K1A LIG4 BCL2L11 FGF9 FBRS UBE2D3 FAM20B CMTM8 AGAP1 C16orf54 TERF1 TRAF3 PDE1C UBOX5 HBB PSMC2 RNF168 SCAF4 TUSC3 PER1 PSEN1 ZNF664 SYNJ2 TESMIN MFAP3L DYNC1H1 BLOC1S2 RNF175 PDE7A MAP3K7 ZNF552 LAMA5 PTX3 MEIOC RMI1 VPS53 TOR1AIP2 TOPORS DLK1 KCNJ14 MATCAP2 RO60 HDIP1 BICD2 TRIM34 DCAF12 NPL ULBP3 PRDM1 RRAD DTX3L ATP2B1 KDM2A TIMCC ARHGAP29 CD79B GUCY1B1 DDAH1 RHBDD2 ZNF121 LRRC8D NAF1 MLF1 PDLIM4 ZNF639 SLC22A5 SULT4A1 FST OSGIN2 USP12 GET4 TUBB2B REST YY2 CAVIN3 ZMYM5 H3C1 APOBEC3H PYGO2 C10orf88 TNFRSF25 PLIN2 FCGR2A MOBP P2RY8 SLC39A9 SETD1A COG3 MYBPC2 RDH10 IPO9 S100A9 NRIP3 RNF103 CYGB EBF4 ZC3H12D CPT2 ACTN4 ICOSLG TMEM184C PABPC4L STK39 TNIP2 VAMP2 GTF3C1 SLCO5A1 WWC3 SETDB1 PDLIM5 JUND LMTK2 RNASEL PGBD2 CRMP1 KDM4A FCN1 RAE1 S1PR3 CXCL8 ADAMTSL5 PCGF5 ZNF189 ADAMTSL4 PODXL2 COL4A5 XYLT2 UBTD2 GADD45A NIPAL4 SCGB3A1 BEX1 ATXN1 IL16 E2F2 UBL3 S100A8 MON2 GCSAM NMU RAB6B MED9 KASH5 INPP5B RSBN1 SIAH3 C17orf58 PTCH2 GCNT1 LGALSL RNF217 FBXO28 GNG7 PRICKLE3 TUBB2A SMIM14 ST6GAL1 MINDY4 IP6K2 SLC9A8 NFKB2 ZCCHC7 TMEM242 POLR3C IL3RA TYW1 DNAH9 ZNF652 CD79A CRLF3 AUP1 KLF3 SERPINA1 HOOK1 IER5 P2RY14 CSGALNACT1 C17orf107 DSC2 NAGK TRIM38 NFKBIB CCNK PGRMC1 PAPOLG ZNF79 ZNF600 HES6 CLEC7A SQSTM1 DOK2 TAF4 LONRF2 NRROS TMEM183A CEP68 ADCYAP1 PCIF1 PIK3AP1 RGPD5 UAP1 SCML2 DUSP12 FCMR VDAC2 CA2 TJP3 COPS2 SV2A SUOX SH3RF1 GABARAPL1 MTHFD2L ANXA3 PITHD1 FAM131C LILRA4 PLPP4 COX19 COCH KIAA0040 KIF18B AJM1 PRKAR2A HMOX1 DYNLT2 ISCA1 GDF15 CDC42EP4 USP47 GALNT7 DNTTIP2 LMCD1 WASHC4 MATN4 SLC66A1 ZNF394 RIMBP3C SAMD1 TIFAB ZNF140 NOL4L TWF1 ZNF2 IRF2 MAP3K1 PLAA BHLHE41 G0S2 GAL LRIG1 LCOR HIP1 RNMT VPREB1 RBBP6 ZNF487 CHRNE MME RBM48 JMJD6 DNAJC2 KLK13 MTHFD1L RAB5A RBM11 SUCNR1 DNAJB4 RELB WSB1 PLAUR RSRC2 SH3BP5L RNF145 GGNBP2 LHFPL2 G6PD ELL2 CUL5 ADPRH CD83 JMJD1C ABHD15 FARP2 BLK SELENOS RIMBP3 DAGLB SOX15 MOSPD3 FXYD2 LRFN1 TENT4B PSD GOPC ADGRB1 SNX16 DDX6 DLG1 RNF185 TAF9 PSMF1 GADD45B EPCAM MUC1 ZNF800 BTBD9 SLC6A6 CD22 UBE2Q2 RUBCNL HOXA5 BEST1 RAG2 CREG1 G3BP2 XPO4 LATS1 ERVH48-1 EFCAB13 MFAP3 RECQL IRF8 SCT ZNF699 SNX20 DDX21 PALS1 BBC3 DNAJC21 U2AF2 PDP2 SGTB CD180 ATXN7L3B VCAN OR2AK2 SLC35F5 C12orf76 SACK1H ANKRD12 MYLIP C2orf42 GPX3 CREB5 NEU4 SPTAN1 IFI30 BTLA SP1 FAM234B UBQLN1 NXF3 PTP4A2 TIPRL CREBRF BCAR1 MILR1 GOLGA3 MED18 CD70 NDUFA5 MYH10 COL18A1 MAP3K8 CTSO LMNB1 DEFA3 DAPP1 PARD6B MGAT4B CAND1 CYSLTR1 CHP1 UBXN4 ADM MSANTD4 SLC25A24 IDS CRYBG1 SCYL3 ZNF816-ZNF321P CNOT1 TPSD1 C3orf38 PRXL2C SLC25A37 TCEA3 OSBP2 PTAR1 ZCCHC8 ZNF483 SLC12A7 PPIAP40 LMNA ARIH2 BTG3 PAFAH2 MGAT4A OASL CCR2 NHLRC2 TGIF2 CD5 POLR1B SACM1L AMIGO3 WHRN SLC71A2 ZBTB24 HMGXB4 RAB5B PYROXD1 NOG RBM12 PHACTR2 CALD1 PRRC2C HERC2 QRSL1 HVCN1 TTC9C TNFRSF12A ADAMTS2 FPR1 FAM241B MAP1LC3B RFX2 RBM33 PDRG1 CD53 CLCC1 TMEM176B ABCD4 FOXN2 RARRES1 TAFA2 TNFAIP8 C5orf15 CLU IL4R SBDS EVI2A ZFP64 MAD2L1BP LUZP1 TNFSF9 HPS1 SLC35E2B VTI1A YJU2 PGPEP1 MS4A4A MTNAP1 B9D2 BLTP3B RANBP2 CPNE7 CD14 ATF4 EIF1 RBL2 ZKSCAN3 HSPA14 APOBEC3A NCKAP1L SLTM HOXB5 NAMPT MYO18A ANKRD18B WHR1 LSM11 KMT2E DNAJC27 COQ10B NHSL3 CCDC142 ZDHHC13 HRK CEP76 S100A12 DCK S100P TMEM41A EBF1 WBP1L PHLDA1 CXCL1 MAL MYCT1 OTULIN PRMT6 SPP1 THRB PRR7 MAPK6 IL20RB DNAJC13 HSPA5 ANKS6 TM9SF2 ELOA CXCL2 POLH MTCL1 PDXK TSPAN14 CNKSR2 TSPAN15 SLC25A40 IER3 SLC38A2 CEP170 FRY BAIAP2 BAG4 PCOLCE SLC45A4 MIEF2 TTF2 DDIT3 ERN1 JKAMP FCGR3A CARNMT1 DNTT LATS2 BRCC3 DPP8 NAE1 PDGFA RCE1 ELF2 FAM111A GPR3 WDR6 ANKEF1 TLR10 SHBG BCAS2 PTPRK LAIR1 SH2D2A SMIM13 WDR43 TIMM44 REG4 KCNA5 SACK1A ABHD5 SACS ARHGAP30 HBG2 NINJ1 ZNF778 NEDD4L DYRK3 CLCN3 TAX1BP1 GYPB RIN1 MED6 FCHO2 MED17 IFRD1 UBN1 KLHL6 CUL4A PSMD7 BAZ1A IRS2 POU2AF1 SMARCD2 BAG3 PELI1 ERFE ABCC6 PTP4A1 ARC PIK3CD YBX1 ZSCAN21 B3GALT4 IQSEC3 NEMF CMTR2 CALHM2 RBM39 EMC10 ETF1 FLI1 LIX1L TRIM32 ASXL1 ZNF880 MSANTD3 RSPRY1 FXYD3 CCDC59 TASL CHI3L1 RNPS1 DEFA1 SYT11 PAWR CCNL1 NCS1 HSD3B7 KRT17 SASH3 ANKRD17 LRRC37B GEMIN5 TPMT SOWAHD TRA2A ERLIN1 CLEC2D ATAD1 AIRE ZHX2 RPS6KL1 HARBI1 RPAP3 SULT1C4 KLHL33 CILK1 SYAP1 KRABD3 IFITM1 LEPR ANKRD33B MOCS3 HAUS2 BANP ZFC3H1 ABHD2 SAP25 WFDC2 NKIRAS1 VCPKMT NTN1 CARD11 KLF10 SHLD3 KRR1 PLAAT1 PSTK DTX1 ZNF146 LRRC32 ARHGAP17 FANCF AHI1 TMEM63C ZFAND2A ZNF747 MRTFB SETD7 MXD1 KBTBD2 IFT140 TOP2B STK17A SMARCD3 LTV1 CCNT1 DPYSL2 NREP SIKE1 BCAP29 ADAMTS14 OSBPL11 HUS1 TSPAN18 SLFN11 ZNF691 TMEM255B RETREG3 DNAJB6 ANKRD46 NFX1 NOP58 BEND4 RNASE6 TMCC1 MPEG1 SLC1A4 XKR5 NUDT21 SLC12A3 CLP1 A4GALT ZNF236 NIBAN3 BCL3 SMAD4 FRS2 CTSL CLTB TTC33 DEAF1 ARL11 CLN5 SPIN1 ZKSCAN4 SLC45A3 RAP1GAP F12 KIF5B ZNF835 VAMP1 USP36 ZFAND5 ADAMTS17 DDX39A GPR176 SEC14L1 MGAT2 SLC35A5 SBF1 SETBP1 UHRF1 BDP1 H4C6 CCN1 DDA1 TRAF4 SLC27A3 MAPK1 PLCL2 HBQ1 NCOR1 TMEM229B RNF103-CHMP3 HAPLN3 NFKBIA RBP7 MAPK8IP1 ING5 VEGFA KANSL2 PMAIP1 IRF2BP2 KIF3C IPMK WDR86 CCN3 TEN1 LARP6 EML4 ZNF433 NEIL1 CORIN HOXB13 LGALS3 NOTCH2 TRIM27 SAT1 KLHL28 PIGH FOSL1 BNIP1 CPE SSBP2 LETM1 ZNF629 EPC1 TBL2 IKZF1 NT5DC1 DOCK7 TRIM4 SLC7A1 RBM7 CFL2 H3-3B NECAP1 S1PR4 PRUNE1 ZNF559 ZNF626 DUSP2 UTP6 FYRD1 ATP6V0A2 ARPC5L DDX60 TGM2 ATF3 TMEM176A ZC3H12A MTSS1 EIF1B OPALIN CLCF1 LDLRAD4 STAB1 C9orf78 ETNK1 ZNF672 ACACA XIRP1 BGN ANKRD28 AMMECR1 MOB3A NETO2 CACUL1 GLE1 GADD45G CWC25 ABCA1 PGM2L1 NGDN TIGD6 LRATD2 DEF8 ATP8B2 PRRT3 MAPK1IP1L ERV3-1 STX6 BCL10 PYGO1 NECTIN1 WWOX BLNK STK38 C2CD5 N4BP3 TMEM52 HACL1 CD300E ZNF775 DNAJC25 JUNB SEMA3F DUSP5 TNFSF4 SLC25A16 MLF2 SLC25A33 FGF2 ZMAT3 STON2 ADRB2 FBXO33 ACHE ITCH SPRTN EIF3J CD24 MTRF1L PECAM1 CARD6 QSOX2 TTI1 HES4 AQP3 SDC3 CLEC4C UST SLC25A36 GHRL ZBTB21 BHLHE40 ZFP3
